Paper: PMC10698050
Source: Rummagene, which extracts columns of genes from supplementary tables. Genes are given as human symbols even where the study used another organism, and not in the table's order.

Column: 41598_2023_Article_48479.nxml--No; 41598_2023_Article_48479.nxml--Function
Caption: run. Based on the dimension ‘Dim = 10’ of the CEC’2020 test suite, Table **4**  Fitness values generated by competitor algorithms over 30 experiments conducted for CEC'2020F1StdBestWorstF2F3F4F5F6F7F8F9F10Friedman mean rankrank
Genes (8): ATP5PF, F10, F2, F3, F5, F7, F8, F9
